Paper: PMC13787471
Source: Rummagene, which extracts columns of genes from supplementary tables. Genes are given as human symbols even where the study used another organism, and not in the table's order.

Column: sciadv.aeh2783_sm.pdf-0-Gene_name
Genes (6): MRO SMAD2 SMAD4 BCL2 ZNF516 GATA6
